Source: Rummagene, which extracts columns of genes from supplementary tables. Genes are given as human symbols even where the study used another organism, and not in the table's order.

Genes (248): ACTA2, ADAMTS4, ADAMTS5, ANGPT1, ANGPT2, ARG1, AURKA, AURKB, B2M, BLK, BTLA, BUB1, CA9, CCL1, CCL11, CCL15, CCL17, CCL2, CCL22, CCL26, CCL28, CCL3, CCL4, CCL5, CCL7, CCL8, CCNB1, CCND1, CCNE1, CCR10, CCR2, CCR3, CCR4, CCR8, CD160, CD163, CD177, CD19, CD22, CD226, CD244, CD248, CD27, CD274, CD28, CD3D, CD3E, CD3G, CD40, CD40LG, CD5, CD68, CD70, CD79A, CD79B, CD80, CD83, CD86, CD8A, CD8B, CDH5, CDK2, CETN3, CIITA, CLEC14A, CMKLR1, COL11A1, COL1A1, COL1A2, COL3A1, COL4A1, COL5A1, COL6A1, COL6A2, COL6A3, CR2, CSF1, CSF1R, CSF2, CSF2RA, CSF3, CSF3R, CTLA4, CTSG, CX3CL1, CX3CR1, CXCL1, CXCL10, CXCL11, CXCL12, CXCL2, CXCL5, CXCL8, CXCL9, CXCR1, CXCR2, CXCR3, CXCR4, CYBB, E2F1, ELANE, ELN, ENG, EOMES, ESCO2, FAP, FASLG, FBLN1, FCGR3B, FCRL5, FFAR2, FGF2, FGFBP2, FLT1, FN1, FOXP3, GNLY, GZMA, GZMB, GZMH, GZMK, HAVCR2, HLA-A, HLA-B, HLA-C, HLA-DMA, HLA-DMB, HLA-DPA1, HLA-DPB1, HLA-DQA1, HLA-DQB1, HLA-DRA, HLA-DRB1, ICOS, ICOSLG, IDO1, IFNA2, IFNB1, IFNG, IKZF2, IKZF4, IL10, IL12A, IL12B, IL12RB2, IL13, IL1B, IL2, IL21, IL22, IL23A, IL4, IL4I1, IL5, IL6, IL6R, IRF5, ITK, KDR, KIR2DL4, KITLG, KLRC2, KLRF1, KLRK1, LAG3, LAMA3, LAMB3, LAMC2, LGALS7, LGALS9, LOX, LRP1, LUM, MCM2, MCM6, MFAP5, MIF, MKI67, MMP1, MMP11, MMP12, MMP2, MMP3, MMP7, MMP9, MMRN1, MMRN2, MPO, MRC1, MS4A1, MSR1, MYBL2, NCOR2, NCR1, NCR3, NKG7, NLRC5, NOS2, NOS3, PAX5, PDCD1, PDCD1LG2, PDGFC, PDGFRA, PDGFRB, PGF, PGLYRP1, PLK1, PLOD2, PRF1, PRTN3, PTGS2, SH2D1B, SIGLEC1, SOCS3, STAP1, STAT4, TAP1, TAP2, TAPBP, TBX21, TEK, TGFB1, TGFB2, TGFB3, TIGIT, TNC, TNF, TNFRSF13B, TNFRSF13C, TNFRSF17, TNFRSF18, TNFRSF4, TNFRSF9, TNFSF10, TNFSF4, TNFSF9, TRAT1, VCAM1, VEGFA, VEGFB, VEGFC, VSIR, VTN, VWF, XCL1, XCR1, ZAP70
Column: Table1.XLSX-Sheet1-Gene
Caption: Click here for additional data file

Paper: PMC10113470
